Paper: PMC11101645
Source: Rummagene, which extracts columns of genes from supplementary tables. Genes are given as human symbols even where the study used another organism, and not in the table's order.

Column: 41419_2024_6725_MOESM7_ESM.xlsx-U3-binding_proteins_U3BPs-Gene_Name
Genes (1423): PHAX, LMNA, UBE2Q1, FARSA, THBS1, FUBP3, PUF60, EXOSC7, HLA-C, TXLNA, APEH, GSTP1, TK1, MAD1L1, KIFBP, IKBKG, COA7, TAPBP, PRPF40A, HACD3, TSN, XRN1, CCT7, WDR77, FLYWCH2, SMARCC2, ACOX1, PPP2CA, IRF2BP2, CUL4A, ECH1, FLOT2, ZC3H15, RFC3, RBM26, NUP133, ARPC1A, KIF4A, PARK7, PSMD14, LPCAT1, EIF6, DCTN2, PDHX, MAP1S, HTATIP2, GFPT1, RING1, GPI, AIP, HMGA1, TXNRD1, MYOF, MAP2K1, CANX, HCFC1, DDX6, NUSAP1, ELAC2, RPS7, PES1, PGLS, CD59, SARNP, ANXA8L1, HSPA14, PDIA3, BCCIP, ARHGAP11A, SF1, PGD, CDC27, HDAC1, RPL15, NCAPD2, DIS3, SEC13, SEC22B, MTOR, DRG1, CBR1, AKR7A2, DTYMK, NQO1, DEK, PPP6R3, RIF1, MYO10, RAE1, PPP2R2A, API5, DNAJB4, EIF3G, SAFB, KRR1, PYM1, CLPX, KRT78, DNAJB1, FLII, CCDC86, SLC38A2, PACSIN3, SWAP70, PRPF31, DNAJA1, CPSF2, TPD52L2, COPB1, MAGED2, SAFB2, TWF1, XRN2, OSBP, BLMH, TPD52, PLRG1, NOP58, CSTF2, GATAD2B, CTSZ, PTPN1, HSPA4, ERI1, WAPL, TNPO1, PAFAH1B2, PDLIM7, SARS2, SBDS, ANP32A, IQGAP1, COPS6, EIF2A, MAT2B, DDX23, DDX39A, DIP2B, ATP1B3, PCNP, DDX18, CAND1, DCTN4, ZC3H18, PPP2R1A, DPY30, MISP, HSDL2, FOXK1, NOB1, NIFK, SRRM1, CD2BP2, GTPBP4, EIF3E, STMN1, SDHA, ATG3, GLO1, NT5DC1, LMO7, COPS2, SMARCB1, RANGAP1, EIF2S3, PFKP, MUC13, HADHB, QTRT2, IK, IPO9, PTMA, ZC3H4, ALDH7A1, RAD50, QRICH1, ACO2, HNRNPDL, APMAP, GSTM3, RNPEP, PFKL, EIF1AX, GSR, HPRT1, SOD2, ARCN1, NUP107, LSM14A, NT5C2, GOT2, RPL28, KIF11, PSMB4, SCYL1, DHX9, ECPAS, EIF4G2, ACIN1, RPL10, PRRC2C, PA2G4, ADSS2, SRSF5, SF3A1, IPO7, RAB34, EIF2S1, HMGB2, IDH1, APEX1, DUSP3, RBMXL1, PSMC3, GPS1, RDH11, MALT1, CAPNS1, UBXN1, TRIM33, KTN1, CPNE3, OTUB1, GIPC1, EZR, DDX39B, SRRT, PHB1, GLS, SCRIB, ERCC6, STK26, ABCF2, DNAJC2, MAP4, SUPT6H, MCM3, NME1, CLIP1, ATIC, USP7, PSMD7, PTGR1, HK1, NOC3L, FANCI, PEBP1, ATP5PO, AP3M1, LONP1, TPM3, ESD, SELENBP1, CDV3, GMPS, SRSF9, WDR44, RPN2, GSK3B, HEATR1, IQGAP3, PUS1, WDR18, PCID2, TOP2A, DAB2, TSR1, PDXK, HP1BP3, PRDX3, DDX46, EARS2, P4HB, IRS2, DDX27, RRBP1, AP2A2, MAT2A, ARFGAP1, VDAC3, UBR4, UBR5, NPEPL1, CHORDC1, PFAS, BASP1, PSMA5, VAPA, ARPC1B, SCAF11, CCDC124, SNRPN, LRRC59, EIF4G1, CD55, PRPSAP1, FDFT1, RPF2, AP1B1, EXOSC1, CLASP1, AGL, CTTN, SLC4A1AP, MDH2, RHOC, UGDH, NEMF, CAPN1, ANAPC7, GDA, ETFA, AK1, ACAA2, PSMG1, UBE2M, AHSA1, ADSL, SNRPA, SRRM2, CS, PSMB1, GRIPAP1, NCAPH, FSCN1, LMNB2, FUBP1, ATP1A1, PAFAH1B1, WDR12, TES, RRP1B, LUZP1, SSR4, ALPI, COLGALT1, AAR2, ITPRID2, RRP1, ARPC2, NIPSNAP1, RBM8A, MYO5A, ZC3HAV1, DNAJA2, PRDX6, ITPR2, TIPRL, SRPK2, CPNE1, IL18, SYAP1, LTA4H, NSDHL, CSTF3, KIF21A, GAPVD1, USP8, CDK2, COPE, CALU, PSMA7, AASDHPPT, ANKRD17, IDI1, ANXA6, SMC2, HECTD1, HDLBP, AHNAK, PPM1G, GRSF1, CDC37, ACLY, NUP153, MTAP, KPNA2, PDLIM1, PSME4, HMBS, GNL3, SKIC2, MAPRE1, IMPDH2, ARL6IP5, CENPF, CCNB1, SART3, CDK4, ECHS1, M6PR, TSLIG3A, LRRFIP2, PGM1, MYO6, SLTM, PRPSAP2, TPX2, RNF40, TOR1AIP1, NPEPPS, SPTBN1, PGAM1, TMOD3, TALDO1, ILF3, ACTL6A, DIDO1, SLC39A14, SHMT1, SSB, EIF2B3, PPP5C, DAPK3, RPL12, SNX5, CMPK1, COPG1, ARMC6, HDAC2, MPG, DOCK7, NCOR2, RAD23B, DPF2, STAT5B, NLE1, NCAPD3, ALDH1B1, DLD, NANS, RNH1, LYPLA1, AP1G1, PRPS2, ATXN2L, SCAMP3, NAP1L1, ALDH9A1, SRI, TTLL12, MBD3, EEF1D, PBK, CIAO1, AFAP1, STRBP, RAB14, COBL, MYO15B, SMARCA5, RCN1, A2M, SKIC8, YWHAG, LAMP1, SERPINH1, CALR, ACSL3, ACO1, AHCY, SCIN, AKR1C2, TOMM34, LRRFIP1, ATP5PB, PTGES3, NDUFS3, ADNP, EMD, PTBP3, EIF4H, PRKAR2A, SCCPDH, PRPF3, SRSF7, GANAB, CAPRIN1, RAB6A, PPP1CB, VASP, MTHFD1, PXN, FERMT2, EIF3H, METAP2, PKP3, FH, SPAG5, NOP2, FEN1, CDK12, STAG2, SCAF8, CSNK1A1, SF3B1, DHX38, SLK, NUF2, EIF3K, PSMD12, DDRGK1, SYNM, DLST, RAB35, REXO2, KIF20A, NUDT21, ITPR3, IST1, SNRPA1, USP5, ARFGEF2, AP2B1, DUT, SCRN1, PTPN23, PYCR3, EIF5, AP1M1, WDR33, TRIP12, LUC7L2, PPP1R9B, ATP2B4, CSNK2A2, MTHFD1L, PPP2R5C, SMAP1, PALM2AKAP2, RAB5A, DDX42, RRP12, CALD1, CDK6, PRMT5, DCTN1, RAB10, IGF2R, FNBP4, PLEKHG3, BZW1, PSAT1, NUP188, RSL1D1, CARS2, STUB1, ITGA1, PHB2, LSS, EIF3J, STAT3, BYSL, PCNA, FTH1, BIN1, DKC1, CHCHD2, ACAT1, SERPINB6, MLKL, SEC16A, ZFR, TFG, TSNAX, RAB8A, DAZAP1, LOC102724594, BID, RBM4, COPS3, VCP, DDX17, WDR5, HLTF, DLAT, NHP2, ALDH5A1, AHCYL1, CSRP1, KIAA1671, RPL18, HGH1, DDB1, PARVA, NUCB2, JUP, PPP1R12A, WDR1, ENO2, CLIC1, RPL10A, CSE1L, ILF2, ITGB1, UBA3, ANP32B, LIMS1, BRD4, MSH2, CTNNA1, DIAPH1, ETF1, GTF2I, MYO18A, IMMT, P4HA1, ANXA7, SLC25A3, PSMD13, UBAP2, ACOT2, EWSR1, TRIO, KARS1, PAFAH1B3, ACOT7, CNOT1, RPL21, COPS4, GOLGA4, CKAP4, SNX9, PPIF, RAB3GAP2, PELP1, ANXA5, NKRF, HM13, ARAP1, NUP160, ZNF638, PDIA6, SNRPC, TIA1, PAIP1, CRTAP, PLIN3, RTN3, TCERG1, BRIX1, MRPL37, NAPRT, MRRF, SOAT1, FKBP5, EXOSC4, HNRNPUL1, EIF3F, NASP, POLR1E, GDI1, RPN1, ROCK1, HADHA, SNX6, CAP1, PTPA, ZC3H14, RAC1, DUS3L, LARP4B, CDC42, DNAJB11, RCC1, MSH6, HYOU1, HNRNPUL2, NAT10, STRAP, PLCB3, SF3A2, EFHD1, ILKAP, PGK1, TBL3, OAT, POR, RAB7A, RPL13A, LYAR, OGA, CSTF1, JPT2, RRM1, PSMA3, ZNF207, PAICS, SEC24C, SIN3A, TARDBP, MAP7, OGT, SOD1, SURF4, UFD1, PFKFB2, TMED10, GFUS, UNC45A, RTF1, VIRMA, PPIB, TMEM33, NAPA, SRP68, ACADVL, KPNA4, GRB2, CARMIL1, MRTO4, GDI2, AP3B1, FXR1, PDHB, RPAP3, HAT1, VBP1, EDC4, MCM7, TRMT1, PDIA4, NAP1L4, NAA15, ANXA1, EIF3D, PRKCSH, CAPN2, RFC2, SLC7A5, HSPH1, BTF3L4, NEXN, NSUN5, FASTKD4, EBP, DYNC1I2, SEC31A, PSMB5, IPO4, ATP6V1B2, ZNF326, RBMX, CORO1B, MYBBP1A, SCAMP2, MTREX, RAB1A, EPS8L2, NUCLEOLIN, BPNT1, TNS3, EIF3M, UBQLN1, CLASP2, SET, PAF1, PSMD2, IWS1, CACYBP, FAM120A, SORBS2, PABPC4, ROCK2, HMGB1, NIBAN2, VPS4A, TARS1, NELFE, ZYX, CNOT12, EFTUD2, ANLN, RBM22, SPECC1, PFKM, STOM, CPSF7, AARS1, UBE2T, DHX30, CAPG, PSMD10, AKR1A1, AIMP1, ACTR3, THOP1, PRDX4, DNAJC13, RFC1, MPRIP, USP39, ARHGAP1, DCAF7, EIF3A, SHCBP1, ACAT2, EGLN1, CDC123, ALDOA, GNB2, DMD, DHCR7, TIAL1, GCN1, CYB5B, UBA2, TLN1, PCMT1, AP2A1, XAB2, DHCR24, SMC1A, MCM2, CARS1, CLNS1A, PSMD1, DIAPH3, TNPO3, HSPA4L, CAPZA1, OGDH, MRPL15, PSME1, ERGIC3, LMNB1, VPS26A, PELO, UQCRC2, PSMB3, GOLGA3, GNB1, NCAPG, TPRN, ILK, SYNPO, EIF3C, DNMT1, ASS1, RAB11A, ENO3, PHF6, MKI67, ABLIM1, KDM3B, SMARCA2, HMGB3, EEA1, PSMG2, TKT, WBP2, LDHA, SUPT5H, PRC1, PPME1, TJP1, MDH1, CRIP2, IPO5, UBAP2L, NAXE, EIF3I, PSMD11, CCT3, MCM6, SLC3A2, FHL2, SF3A3, GART, TXNDC5, PNN, DDX1, PAWR, STX4, LGALS3, PODXL, HNRNPLL, NCBP1, RBM14, OLA1, ATP5PD, GEMIN5, LUC7L, TRIM25, ZNF331, UBE2O, SERPINB1, CPSF1, SYMPK, PPP1R9A, ANP32E, CYB5R3, PUM1, YBX3, GTF3C4, PRP4K, RCN2, EIF4E2, PLAA, GSTM1, NIT2, FKBP4, GLOD4, PMPCB, RFC4, ACACA, DNM1L, POLDIP3, PRKDC, GRHPR, ATP2A2, DSP, EHD1, PSMC2, H1-5, ALCAM, EMG1, H1-10, RBBP4, TJP2, ALB, CNDP2, NUP88, GLUD1, EIF3L, TOMM70, NDRG3, CIAPIN1, RPS5, HSPB1, OXCT1, ALPL, OAS3, KPNA6, UTP20, SPTBN2, PDCD6IP, HMGN2, NHERF1, UBA1, HACD2, PPA1, ACBD3, HK2, BZW2, SMN2, PPL, DHX36, PAK2, PSMB6, PSMD5, EIF2S2, ATP6V1A, YWHAB, SRSF1, RARS1, VAT1, CAVIN1, GAS2L3, PAPSS2, ARL6IP1, RHOG, SPAG9, SQSTM1, RPS6KA3, TP53BP1, RBBP7, OGFR, BTF3, TPM4, AKR1B1, NAMPT, PRPF8, UAP1, CEP170, ACOT9, MAP2K2, POLD2, PSME2, RALY, PSMD3, CSK, PSMD4, PRPF6, PRPS1, SRP72, SLC16A1, WNK1, SMC3, SMC4, KIFC1, ADRM1, NUP98, YWHAH, THOC2, AK2, DDOST, HEXB, RABEP1, LMAN1, SEH1L, ASNS, UQCRC1, AP2M1, INPPL1, RRAGC, INTS3, CTR9, COPA, PRRC2A, SMS, TIMM50, ALDH3A2, TOP1, SNRNP40, SUPT16H, ARHGAP21, TPM2, LDHB, AP3D1, RBM12, GBF1, PARP1, BROX, RICTOR, TRIP13, DYNC1LI2, PPP1CC, CYFIP1, CNBP, U2AF2, DBT, TPT1, UBE2S, VDAC1, ZNF24, PSMC1, AKR1C3, PDS5A, CTBP2, DPYSL2, SFN, DBNL, ZRANB2, SURF6, AHNAK2, ADK, PSPC1, RNF113A, TRIP6, ACSL4, ACTR1B, DDX50, ARHGEF17, XPO5, RPL14, GSTO1, CDC5L, SUGP2, RPL26, PICALM, BSG, GFM1, UMPS, CHEK1, DBN1, SNRNP70, XPOT, ABCF1, SPR, PSMC6, AURKA, CYRIB, USP47, USP48, TMED9, SEC23A, CHMP4A, MAPK3, LAP3, ECT2, ACTR2, PPP1R2, NDRG1, SLC1A5, USP14, GOLGB1, RTCB, ARID1A, COASY, XPO1, CEBPZ, RTN4, COPB2, CFDP1, CAPZB, SQOR, KIF2C, UBQLN2, RRP9, TMEM109, STT3A, NUDT5, MYO1B, DPP3, SUGT1, CHMP4B, LASP1, PRKAR1A, APRT, FARSB, KPNA1, PRPF4, SMARCC1, SEC24A, PSMA1, RPRD2, TRIM29, PSMD6, CHMP5, CELF1, NFKB2, SPECC1L, RAPH1, EIF3B, RBM25, WBP11, RPA1, MYO5C, GNAS, DNM2, LIMA1, POLA1, VCL, NUP210, MAPK1, ARHGDIA, EPRS1, TXLNG, CKAP5, CNN2, RPSA, PSMD9, PLEC, RAB1B, DHX15, UBA5, ATXN10, CPS1, IGF2BP1, HLA-A, DDX21, FDPS, TSG101, SF3B3, EGFR, URB1, KIF23, MYO1E, STIP1, SFXN1, CSDE1, BCAP31, HSD17B4, EEF1B2, BAG6, PPP1R12B, AQR, SRSF3, RALA, CLTB, LIMCH1, AKAP13, VDAC2, MYH14, KHDRBS1, RAB2A, DYNC1H1, ALDOC, ERP44, TOE1, IARS2, ERO1A, RAB18, MCU, KLC1, PDHA1, ATAD3A, LRPPRC, KIF14, PPP1CA, WARS1, ACTR10, HSD17B10, CARM1, CORO1C, COPS5, SNRPB2, FLOT1, ZNF598, POP1, DES, NOLC1, DCPS, ETFB, PQBP1, PLS3, DYNC1LI1, SRM, HSD17B11, PRMT1, TBL2, GSN, PSIP1, HADH, ACTR1A, RO60, PPP2R1B, SRPRB, NOMO3, ELAVL1, LMAN2, XPO7, YLPM1, RPL18A, MYO1C, NARS2, VPS29, CCAR1, MTCH2, HNRNPH3, UACA, PUS7, PNO1, RPS11, GIGYF2, SKIC3, TBCB, NMT1, LARP1, TSLIG3B, ERC1, DDX20, WDR36, NMD3, CCDC6, RANBP2, CAPZA2, ANXA3, TRIM21, PSMB7, PSMC4, ATL3, ANXA4, IGF2BP3, ALDH18A1, RCC2, SDCBP, EXOSC6, GGCT, PDS5B, NSUN2, SRP14, GTF3C1, GNPDA1, PRKACA, AHSG, UGP2, GOT1, CNN3, SNX2, FAF2, HRNR, SND1, RBM27, MTA2, KIF5B, TRNT1, RPRD1B, BAG2, RSU1, EIF5B, PPP1R13L, ECI1, TIMM44, NUP93, PNP, MRM3, LSM14B, INA, CRYZ, MARCKS, SH2D4A, TWF2, ATP2B1, STAT5A, TPM1, PSMC5, LANCL2, ATP6V0D1, TCOF1, PPFIA1, POLR2E, SHMT2, TPR, RACK1, PIK3C2A, ABHD14B, UPF1, DDX47, RBM17, G3BP2, CAST, HMGCS1, CPSF6, PDAP1, RAB5B, RDX, SART1, G6PD, SAP30BP, IDH3A, VPS35, BUB3, PPP6C, PSMB2, NUMA1, ATP5F1C, WASHC2A, MCM5, POLR1A, PLK1, RANBP1, BCLAF1, SUCLG2, USO1, TPP2, NPC2, MACROH2A1, LRRC47, RECQL, TMPO, EPHX1, SF3B2, TMCO1, VARS1, PYCR1, VAPB, DNAJC8, MSN, HDGF, RAB5C, NUP155, EPPK1, USP9X, ERP29, SLC25A1, ESYT1, PSME3, PSMA4, MCAM, ANXA11, RACGAP1, NUFIP2, IDH2, TPI1, NACA, XPNPEP1, TXNL1, AIMP2, PRPF19, GPKOW, NUP205, HUWE1, TFRC, G3BP1, BLVRB, ABHD10, CPT1A, TUBG1, SH3GLB2, PRIM1, PMPCA, CYC1, NRDC, THUMPD1, NSFL1C, CHD3, ATP6V1E1, GATAD2A, ABCE1, PSMD8, POLR2B, DARS1, ARHGEF2, RUVBL2, PSMA2, U2SURP, CKB, JPT1, EIF4B, RBM39, RUVBL1, PDCD4, STK24, CCAR2, SON, CAD, SNRNP200, SH3GL1, PSMA6, NUDC, ST13, SPTAN1, UGGT1, UHRF1, FKBP3, DDX19A, TCEA1, EFHD2, NARS1, PPP1R18, RAB3GAP1

Column: 41419_2024_6725_MOESM7_ESM.xlsx-Metabolism_of_RNA-Metabolism_of_RNA
Genes (195): HSD17B10, PPP2CA, XPOT, QTRT2, DNAJC8, GNL3, CSTF3, ELAVL1, UPF1, PSMB5, MRM3, SF1, TSLIG3B, EPRS1, RBM8A, NOB1, PSME1, PSMA3, NOP58, PLRG1, RPL13A, PRPF19, USP39, EFTUD2, PSMD6, DDX46, WDR77, NUP188, PRPF40A, PSMD5, PRPF6, TNPO1, UTP20, IGF2BP1, KRR1, YWHAB, PSMA5, NUP93, GPKOW, RRP9, SKIC2, RPL14, PNO1, PUS7, SRSF1, PELP1, EXOSC4, SNRPC, CCAR1, PPP2R2A, HNRNPUL1, PSMC1, DDX6, WDR33, PSMA1, DDX21, ETF1, PSMD3, U2SURP, PSMD14, PSMA2, PSMD7, TSR1, TRNT1, PSMC2, SKIC3, CPSF1, NUP153, NUP160, SF3B2, TPR, SYMPK, XPO1, NUP107, GEMIN5, PSMD2, PSME2, NUCLEOLIN, SEH1L, RBMX, CPSF2, PSMA7, RTCB, TRMT1, PSMD11, HEATR1, PRPF4, PSMC5, SET, RAE1, EIF4B, NCBP1, POLR2B, SF3A1, CDC5L, EDC4, PHAX, U2AF2, PSMB4, XRN2, PRMT5, PQBP1, RPL12, SNRNP40, RPL26, ANP32A, RBM22, SNRNP200, PSMB6, SNRPA, CD2BP2, SRRM1, SRSF5, IGF2BP3, RANBP2, RPL28, SF3A3, DIS3, MTREX, SEC13, DHX15, NAT10, TBL3, SRSF9, SNRNP70, PSMD13, PSMB1, DDX23, BYSL, PSMC4, XAB2, DKC1, SART1, SF3A2, PRPF8, EXOSC7, THOC2, CNOT1, SARNP, PPP2R1A, ERI1, EXOSC6, PSMD4, CNOT12, DDX47, WBP11, RPL10A, NUP155, DHX9, XRN1, DDX20, PSMB7, NUDT21, POP1, RPL21, PSMB2, PSME4, EMG1, SRSF3, PRPF3, SRRT, SRRM2, DDX39B, NUP133, PSMD12, DCPS, POLDIP3, NHP2, RPL18A, DHX38, SF3B3, CSTF1, RRP1, RTRAF, SUPT5H, RBM17, DDX1, THUMPD1, EIF4G1, HSPB1, SNRPA1, SNRPB2, RPS7, PSMA4, WDR12, AQR, NSUN2, SF3B1, NOP2, NUP210, RPL15, NUP98, DDX39A, CLNS1A, NUP205

Column: 41419_2024_6725_MOESM7_ESM.xlsx-U3-binding_proteins_RNAct-U3-binding_proteins_predicted_by_RNAct
Genes (1112): FAM120A, C14orf93, RP9, TPX2, WDR46, RRBP1, EIF4E1B, RAVER2, SEC23IP, CACTIN, DLD, EDC3, ANGEL2, XPO7, HEXIM1, CCDC9, SPATS2L, TFRC, FKBP1A, ANGEL1, POLR2A, RNASEH2B, POLR2J, ABCE1, NQO1, POLR1G, SNRNP35, KRT18, RPL22, KIF1C, DDX56, MRPS26, RBM38, CELF4, NVL, NOP2, ARL6IP4, TWF2, EML4, API5, IFIH1, GOT2, ROCK2, RBM5, XRCC5, DQX1, TCOF1, PRPF40B, HNRNPH2, IMMT, HSPA8, SAMD4B, ZC3H11A, DDX27, DHX30, PIN4, CDK5RAP1, CWC27, PIWIL4, SKIC2, PRPF31, MRPL4, CCDC47, UTP25, CMTR2, ZNF598, PRP4K, NOL7, CADM1, BST2, PUS7L, PNPT1, EIF1AD, NOL10, HMGB2, TFIP11, TDRD10, NOL6, TRIM28, HNRNPLL, RPP40, LRRFIP2, CANX, FSAF1, WDR83, SCG3, TRMT1, NPM2, QKI, TRIM56, PKN2, IGF2BP2, N4BP1, ZNHIT6, LRRFIP1, KYAT3, VIL1, ZGPAT, ZCCHC9, CTNNA1, KPNA2, EEF2K, ABCF1, CCAR1, UPF3B, PDIA3, NOC2L, NDRG1, LEPR, FASTKD2, ZC3H7B, NSUN7, DDX4, SNRPF, RSL24D1, RPL5, RIGI, UBAP2L, IGF2BP1, NSUN2, DMGDH, LARS1, CAPRIN2, FAM50A, HNRNPF, PRPF6, ZC3H13, SPATS2, RRP15, MRPL10, KRI1, SSR1, ZNF473, RNF113A, PDCD7, XPO5, EEF1D, DIS3, CPSF7, RBM12, GAS2, CHD2, SERBP1, IARS2, PKM, TENT4A, AGO2, PA2G4, OASL, TENT4B, PNN, U2SURP, ZYX, NOB1, EIF4G2, HTATSF1, IDH1, RBM47, WDR3, UTP11, TCERG1, ROR2, DENR, EIF5, FXR2, MRPS35, GEMIN5, GNL3, FSCN1, TNS1, METTL2B, PAIP2, CCDC124, SART3, RBM8A, C1orf35, FDPS, G3BP1, RO60, TASOR, PTCD1, HMGB1, DNAAF2, VCP, DHX57, DYNC1LI1, FAM133B, INTS9, RPS9, SNRPA1, DHX36, SNUPN, PDS5A, DDX1, DRG1, DCP1B, TCP1, MPHOSPH6, RRP36, CTNND1, NOP14, DDX19A, RPUSD2, UTP14C, TDRD3, DHX32, CRKL, PABPC1L, TARS2, SF3B1, THOC1, PPP1R10, PIH1D1, BRCA1, PTBP2, TTF2, NKAP, INTS8, CEP43, PUF60, SRPK2, PSTK, AGO3, MTREX, PRPF4, ZFR, IMP4, HNRNPR, IREB2, EEF2, FUBP1, MIF4GD, VARS1, ZC3H12A, EIF2S2, COL14A1, AARS1, PABPC4, DCTN2, DKC1, TBL3, GRWD1, KHSRP, SYF2, DHX34, CD2BP2, PTCD3, MTIF2, NSF, GTF2F1, SORBS2, NPM3, SREK1, PPAN, NGDN, EPS8L3, MYBBP1A, OAS1, SETD1A, PCF11, VIM, PABPC3, RPSA, IFIT1B, MRPL58, WDR75, HSPA1A, CCDC9B, DDX39A, CAND1, WDR6, PTCD2, LRRC59, SSRP1, UCHL5, RBM43, ZRSR2, IFI16, KPNB1, TNPO3, NUDT16, DDX55, EDF1, DRG2, ATXN1, MRPS9, HSPA5, THRAP3, APOBEC3G, PDCD4, TRMT112, CNOT10, RRP9, NOP9, ALDOA, GIGYF2, EIF3A, PAPOLA, NUCLEOLIN, SMG8, RUVBL2, RBM25, EED, DIS3L2, EIF4A3, FASTK, EBNA1BP2, GSPT2, TLR7, HARS1, DNAJC2, POU5F1, EIF3H, OAS3, MACROH2A1, JUN, DLAT, R3HDM2, MYH14, TRMT10B, C2orf15, RPL10A, CDC5L, SND1, WDR33, YTHDF1, ATP1A1, SNW1, NXF1, DEK, LMNA, HNRNPU, HNRNPAB, DCPS, PARP1, LBR, STX18, CCT2, HNRNPDL, RBM6, ETF1, FUBP3, PPARGC1A, TLR3, ASS1, RBBP6, MRPS27, RTN4, SNRNP48, DHX8, TYW1, URB2, MARF1, KNOP1, TYW5, CNOT8, EIF6, PUS3, ALDOC, CALR, INTS11, ENDOV, EEF1G, RBM22, LRRC47, SURF6, MATR3, ISY1, SERPINH1, CDK13, PRPF38A, MRPL1, STRBP, IPO13, AARSD1, U2AF1, OGN, CARS1, DHX29, TRMT44, MSN, HNRNPL, DDX54, C4BPA, UTP3, NBPF10, IPO8, YWHAG, NONO, UBA1, NOC4L, AFP, PARP4, HOOK1, YBX3, PMS1, RPL21, IPO9, ZNF326, ANP32B, FASTKD3, ACTN4, CDC42EP4, MRPS25, INTS5, METTL16, TARS3, APOBEC3F, SDAD1, METTL5, MAEL, MSL3, SCAF1, RPS6, PTDSS1, STAU1, KHDC1, PPWD1, POLR2B, DDX25, DUS3L, ZCCHC17, RBM33, DYNLL1, XPO6, SRPK1, TSR1, LUC7L2, IPO11, MOV10L1, RNASE9, NKRF, AEN, HSPA9, SNRPB2, OLA1, MRPL50, CSE1L, ESRP1, SNRNP25, FMR1, LUC7L, WARS1, NYNRIN, IGHMBP2, HADHB, WDR4, R3HDM1, REXO1, RPL7A, EARS2, DNMT1, RBM4, PGRMC1, CWC15, MRPS14, ZCRB1, UBE2O, CLK4, ZC3HC1, HDAC2, LRPPRC, TXN, PDIA2, CAST, PELP1, MTPAP, DARS2, RBM15, NUCKS1, TOP3B, NOL11, ALKBH5, CNOT12, RTF1, PCBP2, DDX17, HBS1L, HNRNPUL1, COPG1, PTPN1, TDRD9, MAGOH, SF3B2, PYM1, DDX41, ACO1, MARK2, DZIP1L, NSUN4, PSPC1, TXNDC5, SF3A1, DDX43, CCT4, UBQLN1, MKRN1, CNOT7, NOA1, NCOA5, RARS1, DROSHA, ZNF579, ADAT2, HDGF, HLTF, SECISBP2L, SF3A3, MTERF4, IFIT2, TRUB2, RSRC1, EIF4G1, RBM10, MRPL19, RDX, BICC1, RPS12, PUM3, RPGR, GPATCH8, EZH2, GEMIN4, SBDS, PATL1, DZIP1, FKBP4, APTX, SMC1A, ALKBH8, TARS1, CCNT1, RPL14, ZC3H3, MRPL44, MAK16, DDX3Y, NSUN6, CDK11B, UPF2, GUF1, ZNFX1, CGN, PDCD6IP, RIOK1, YARS1, ARHGEF1, CD44, ACIN1, RPL26L1, DDX3X, RBM20, TSR2, BUD23, SF3B3, YWHAZ, THOC5, MRM3, EIF4A1, TACO1, TRAP1, CLK2, TOP2A, BAZ2A, RPL17-C18orf32, ZC3H18, HERC5, VIRMA, SPAG9, POLRMT, NKTR, ZRANB2, TFB1M, RRP1B, RBM26, CELF3, OAS2, HNRNPCL1, XRN1, CC2D1B, PATL2, DBNL, MTDH, EXOSC10, ZC3H15, RRP7A, GRSF1, MRPL45, NOM1, HOXB6, RBM15B, CLASP2, INTS3, BCLAF1, RPS17, ARHGEF2, CPSF3, DHX9, NAP1L4, ZC3H6, GLRX3, STIP1, DNTTIP2, PRIM1, MTRFR, SRP68, BYSL, INTS6L, PWP2, CALR3, SYMPK, RBM27, POLR2F, RTL3, TRUB1, BZW2, PSMA4, INTS10, FKBP3, TUT1, GPATCH1, DDX42, ARHGEF28, PDAP1, ZC3H12C, TUT4, HEATR6, RPL34, MDH1, CHGA, PRPF40A, PSMC2, DDX23, UBTF, PDLIM5, NOVA2, DUSP9, NOL9, CHCHD3, XPO4, PUS7, HIBADH, SLC25A11, TIAL1, TKT, BCLAF3, UPF3A, NMT1, CSDE1, ZC3H4, TRMT5, METTL14, COPB1, DZIP3, RTCB, DYNC1I2, NLRP11, STK10, NAP1L1, RBM4B, RBBP5, BAZ2B, PLD6, C12orf43, PCBP1, TRMT1L, SLTM, PHAX, RSRC2, PURB, PPHLN1, EIF3E, DHX15, DIAPH1, PTRH1, TFAM, ACO2, RNF17, GLE1, EIF3CL, LAS1L, PHRF1, NIP7, RALYL, NOP58, POP1, PDCD11, CWF19L2, PES1, YTHDF3, PNISR, POLR2D, HMGN5, PIWIL1, ADD3, KDM5A, SRP72, SMG5, P4HB, SEC63, NUSAP1, GNL3L, DDX60, HNRNPH1, YWHAB, UTP6, CRNKL1, RRS1, LONP1, EIF3C, PPID, FXR1, DGCR8, ADARB2, LARP1, SAP30BP, NOLC1, NAA15, MRPS6, RPS3, CCNT2, ENOX1, SLU7, EIF2A, EIF4G3, CFAP65, SEC62, ZC3H12B, GNE, REXO2, LARP1B, LDHA, CNOT11, DNAAF6, ATP5F1B, AUH, EIF3B, GTPBP4, MAGOHB, DUS2, CWF19L1, LSM12, UTP4, MKRN3, IPO5, MRPL12, RBM12B, NCBP3, RRP1, SUGP2, THOC2, RBM46, ZFP36L2, TSLIG3B, SUPT5H, GEMIN8, DDX49, U2AF2, TRMT2A, RPN1, NOL12, PPIL4, HSP90AB1, TSEN2, SNRPA, SLC4A1AP, A1CF, DNAJC21, INTS4, VARS2, NGRN, SRBD1, CPLX2, SMNDC1, ISG20, TDRD1, SEC31A, MAPRE1, STAU2, GNL2, MYO18A, RIMS1, SAMSN1, UBAP2, EIF3D, HSPD1, APOBEC3H, AATF, EEFSEC, MTRF1L, PPARGC1B, TLR8, HNRNPM, AQR, PHGDH, STN1, ADK, LIMA1, CCDC43, FASTKD5, NOC3L, ADD1, MEX3C, SRPRB, LSG1, SSU72, ENO1, AAR2, RPL13, P2RX7, NIFK, DICER1, IPO7, DHX16, EIF3J, RC3H1, XRCC6, GPR161, MRPL40, EIF4A2, ADAR, EFTUD2, BAZ1B, TNPO2, BCCIP, C1QBP, TRIM21, RBM42, DDX46, SCAF11, ATXN2, ELAC2, CLTC, SUPT16H, TBCA, TNPO1, EIF2AK2, NAF1, SSB, PSMC1, CDK9, L1TD1, PABPN1, LARP4B, DUSP11, LUC7L3, DBR1, PRPF18, RPL9, EIF2AK3, MVP, NOP56, HNRNPD, NOP53, ENOX2, GPATCH4, YTHDC1, CCT6A, RANBP6, TDRD5, CHMP4B, RBM48, MYH9, SMG6, PABPC4L, SUPT6H, INTS2, RPS8, PRPF3, DDX51, SART1, RNASEH1, RNASEH2A, QTRT2, APOBEC2, FASTKD4, RARS2, TSLIG3C, RPF1, MAPT, TRDMT1, CNOT6L, SUPV3L1, XAB2, LSM8, DHX33, HSPA1B, U2AF1L4, SUCO, HEXIM2, EZR, ARCN1, RNMT, BRD2, NSRP1, PC, EXOSC9, CTTN, RPF2, G3BP2, IARS1, EIF4ENIF1, DRC9, ADARB1, LARP7, EDC4, SRRM1, SAFB, TNRC6C, KTN1, IGF2BP3, METAP2, DIS3L, ATXN2L, BAG4, MPHOSPH10, PIWIL2, RWDD4, ZNF622, EFL1, PRPF19, ANP32A, MAP3K20, SUGP1, DHX37, SETD1B, GCFC2, ZNF638, MTO1, TARBP1, ERI1, SAFB2, CWC22, CCAR2, TFB2M, UBFD1, DHX38, NSFL1C, TDRD7, BZW1, NXF3, IPO4, PARK7, NAT10, CNDP2, HSP90B1, NOL8, TGS1, CKAP4, NTPCR, PRPF39, CMTR1, CAVIN1, ACAT1, GSPT1, XRN2, NUP153, SFPQ, TMA16, MRPL57, HSP90AA1, USP42, CCDC137, NPM1, IFIT3, JAKMIP1, GTPBP10, XIRP1, POP5, USO1, RBM44, AIMP1, SCAF8, YWHAE, PCDH20, PTPN12, DHX35, TRMU, DDX50, DNM1, SLC3A2, NFX1, RBM41, ALYREF, DALRD3, METTL2A, PTMA, NCBP1, DNAJC1, PDIA4, KIN, CELF6, IFIT5, FTSJ3, IFIT1, NMD3, MTHFSD, DDX24, HNRNPH3, RBM17, RNASEL, PAPOLB, MAP2, EIF4B, RNPC3, RPLP2, LTA4H, ALDH18A1, DDX47, TUT7, DDX21, ILF2, EIF5B, CPSF2, RBM19, NOCT, FBRSL1, DDX52, RBM28, LARP6, PAFAH1B3, MRPL11, MFAP1, DNAJC17, LSM14B, DHX40, EPB41L2, SLC16A3, SRRT, CHERP, CLNS1A, ALG13, DDX18, TRMT10C, DDX20, EIF2AK4, WDR43, R3HCC1, GFM2, RRP12, TDRD12, USP10, CNOT6, UTP14A, EIF2B3, ERI2, HDLBP, RPL26, POLR1E, AARS2, EPRS1, LDHB, CEBPZ, ESS2, DDX10, XPO1, UTP18, MYO5A, MRPS5, UHMK1, XPOT, BUD13, CALD1, OTUD4, FASTKD1, PRMT1, LLPH, YTHDC2, SARNP, EPB41, KARS1, PURA, TOP1, ATP2A2, EIF2AK1, AGO4, RIOK3, ZMAT2, TXNL4A, TRIM25, HARS2, MRRF, HADH, AFDN, RPRD2, ATXN1L, PPRC1, CELF1, BMS1, MRPL47, ESF1, MRPS22, PRORP, THUMPD2, CPSF1, RNF10, HNRNPUL2, LARP4, FTO, RANBP17, TMPO, CTIF, TARBP2, SWT1, BASP1, AKAP17A, SFSWAP, MRPL46, CLASRP, DARS1, FRG1, DDX60L

Column: 41419_2024_6725_MOESM8_ESM.xlsx-Mitotic_related-Unnamed_2
Genes (46): MTA3, CHMP4B, CIAO2A, RACGAP1, NUSAP1, CLIP1, TXNDC9, RPA1, PSME2, NUP210, UBE2N, PSMB9, XRCC5, SMC1A, RPL24, SQLE, NHP2, GAPDH, NUP85, FLNC, PARD6B, SMC3, DCTN1, PBK, MCM2, MAD2L1, EMD, UBA3, SRPK1, MUC1, PSMB8, CDK2, TPX2, LMNA, DNAAF4, RAB35, MCM6, CDC27, NUP37, TUBGCP3, KRT8, NOP2, PPP1R12A, FLNA, DNM1L, LMNB1

Column: 41419_2024_6725_MOESM8_ESM.xlsx-Mitotic_related-Unnamed_4; 41419_2024_6725_MOESM9_ESM.xlsx-Mitotic_related-Unnamed_2
Genes (82): SMC1A, NUMA1, NBN, PPP5C, CDC25C, RCC1, CENPE, ATM, DDX11, TTK, AKAP8, CDC27, CLIP1, PLK1, ANAPC4, ANLN, RAN, MAD2L2, ZWINT, KIF15, EREG, PCBP4, CD28, NEK6, KIF2C, EGF, ZW10, CDKN2B, TRIAP1, SMC3, SUGT1, UBE2C, ESPL1, DCTN3, CDC16, BUB1B, NEK2, NCAPH, GML, BUB1, KIF22, RAD17, NUSAP1, TPX2, NOLC1, KIF11, CETN1, DCTN2, SMC4, PRMT5, RINT1, ANAPC5, ANAPC10, CHFR, CCNA2, PML, CDC23, KIF25, CDCA5, PDS5B, AURKA, BRSK1, PBRM1, TGFA, TGFB1, CDC25B, BIRC5, NDC80, EPGN, PAM, TTN, ZNRD2, PKMYT1, CIT, NPM2, KNTC1, ANAPC11, CHMP1A, CDK13, PIN1, MAD2L1, TARDBP

Column: 41419_2024_6725_MOESM8_ESM.xlsx-Mitotic_related-Unnamed_6
Genes (7): SMC1A, MAD2L1, SMC3, CLIP1, CDC27, TPX2, NUSAP1

Column: 41419_2024_6725_MOESM9_ESM.xlsx-Mitotic_related-upregulated
Genes (18): ESCO1, MAPK3, SMC1A, SMC4, PKMYT1, NCAPH, PPP2R2A, MCM3, RAD1, RAE1, RBBP4, PSMB7, NCAPG, SEC13, PHF8, CHMP4B, PSMB3, NUF2
